Paper: PMC10239211
Source: Rummagene, which extracts columns of genes from supplementary tables. Genes are given as human symbols even where the study used another organism, and not in the table's order.

Column: 12687_2023_Article_654.pdf-1-Table_2; 12687_2023_Article_654.nxml--FGD
Caption: participated in the FGD. Urban women were more educated, and several were employed (Table **2**)  Demographic detailsFGD1FGD2FGD3FGD4FGD5FGD6
Genes (6): FGD2 FGD5 FGD3 FGD6 FGD1 FGD4
